Gene lists read by software from the paper's tables and supplementary files (Rummagene). Names were converted to human gene symbols, whatever the organism studied; row order is not kept.

Genes (337): ENPP7, RNF151, C2CD4D, POLD3, GID4, ARHGAP11A, THAP12, RPL3L, TTC19, PLD1, LHFPL3, SCRT1, ST6GALNAC5, CNOT10, MRPL9, DDC, PMFBP1, METTL25, BTBD17, KANSL1, ZNRF1, CDH18, EMSY, NHERF1, CSRP1, MSRB1, PDZRN3, ATP10A, SLIT3, GRIN3A, GFER, NPPC, DRC3, VWCE, OAZ3, TNNI1, LAYN, PRORP, MRC2, CBX2, FOXP2, WNT11, HBM, PEF1, UBE2L6, GFAP, TBC1D2, XPO7, GPR161, CATSPERQ, DCAF6, SH2D4B, CPSF1, BNIP1, EME2, ARRB1, COL5A2, G6PC1, NAT9, NFKBIA, KIF19, NPRL3, FAM131C, CRAMP1, AP2A2, RAB6A, TMCO1, TEX14, NOXO1, BAZ1A, BCAR1, THEM4, MECR, NDUFB10, LYPD2, KLHL35, EPB41L5, HSF1, DOK2, NPLOC4, NANOS1, SNURF, SCX, EFNB2, NXNL2, CBX8, NUBP2, FAM120A, TSPAN14, RPS2, LUC7L, SLURP1, RGS7BP, XPNPEP1, BOP1, CMPK1, FSCN2, SPAG6, CLCNKA, ADGRB2, NALCN, SLC7A1, PER3, OR5D14, SERPINH1, ALDH18A1, RAI1, TLK2, JPT2, RELN, RALB, PPP1R12B, ADCK5, NTNG1, COL16A1, MAGEL2, BMI1, KIF2A, ZAR1L, SCG5, KCNE3, CACNA1C, SLC47A2, TM9SF3, COPB2, CACNA2D4, TRIM23, TYW5, WNK2, SHANK2, ELAVL3, SMNDC1, KIAA1217, MEOX1, SPATA32, SPSB3, FAHD1, TSKU, UPK3B, COL20A1, MAP3K14, TLL2, RPS3, SMCR8, FRY, CYP2C19, CHRNA4, VAMP3, ADAMTS6, SHMT1, KCNF1, SPTLC1, CORO2A, GID8, UTS2, CBR4, DEPDC1B, RHOU, EIF3A, GPR37L1, PLEKHB1, ARC, FMN1, ERICH1, RORC, ZNF598, GRIK2, CAMTA1, LAD1, SH3RF1, ITIH2, C1QTNF8, MYO16, DIDO1, TEKT4, PSMA6, SLC52A2, RIC1, HAGH, ARL8A, SCN2A, DZANK1, ULK2, RRAS2, PALLD, PRKCB, TDRKH, HCRTR1, SYT2, DRC8, SNRNP40, FAAP100, CBX4, MAP6, JRK, MAPK8IP3, ECSIT, ZSWIM7, IKZF1, GDPD5, BICD2, TIMM10, ADORA2B, UBE3A, NMT1, OR2AT4, COMMD3, DRG2, PHF2, TINAGL1, ACER3, IGFALS, SSTR5, ZCCHC17, NCOR1, WDR59, GVQW3, TBL3, PCSK2, SLC43A1, MAIP1, NPTX1, ALDH3A1, HBQ1, ENDOV, HBA1, RNF169, HBZ, LIPT2, CNN1, SPIN1, ATP10D, ADAMTSL1, CREBRF, DTX2, FBXL6, DGAT1, GPR142, SLC39A4, PSCA, ASIC2, STIL, SLCO2B1, NPW, MUC6, LINGO4, AKAP10, SREK1, TCFL5, SLC38A12, KIF18B, NPM2, TPBGL, THEM5, IPPK, RXFP2, TMEM185B, FTCDNL1, FER1L6, NDN, PPWD1, NME3, UVRAG, ERBIN, NELL2, PIK3R5, ELOF1, KIT, NEK5, PTPN7, THEM6, ACTG1, SHISAL2B, DLGAP2, OR5D18, ATPAF2, SLC17A9, CENPK, KCNQ2, SNRPN, MRPS22, MXI1, SPON1, CWC27, GREM1, BCAS3, ERMP1, WARS2, ANXA10, RAD51C, BAHCC1, GRB10, TIPRL, PPM1E, TGFB2, EPB41, CHRNA7, PGA5, TRIM14, GSE1, FMNL1, IFT140, TBC1D16, RPTOR, YPEL2, SCUBE2, DCAKD, SYNGR3, FAM234A, TCTN3, DCP1B, PTPN4, PHLDA3, NCOA1, MEIOB, PIK3R6, DIS3L2, UBE2D1, SORL1, FGD3, SREK1IP1, PLCD3, TOP3A, SRSF4, ITIH5, UPK3BL1, OR5L2, MBNL1, GALNTL6, ZNF653, CDC27, MRPS34, TMEM200B, C1QL1, SLC71A2, SMTNL1, MKRN3
Column: Table1.XLSX-Table_S5-Unnamed_4
Caption: Click here for additional data file

Genes (391): IFT43, ANKK1, GSTM1, POLR3K, SIL1, NRDC, OR5D18, ZNF500, WNK2, TDRKH, RALB, PERM1, CBLC, HSF1, SCRT1, RASSF3, CEP85L, SLIT3, AK6, ISG15, DBNDD1, DCP1B, ANKS3, UBE2D1, AKAP6, FBXL6, ORC3, PLD1, GDPD5, ZNRF1, WDR97, NPM2, CX3CL1, ZFHX4, KIT, PTPRS, PHETA1, KIF18B, POU2AF1, SPC25, PDLIM7, BIRC3, CDK12, ALDH3A1, EML2, NELL2, IQCB1, TBC1D2, C1QTNF8, METTL15, VPS28, VPS13D, BAZ1A, SCN10A, B4GALT7, CACNA2D4, DOK4, MIEF2, ADAMTSL3, TIPRL, ACSL3, TEKT4, ADAM18, SLC7A10, HBA1, HPCA, POLR1G, IFT38, PIP5K1B, KIF2A, ULK2, MYT1, NUBPL, CSGALNACT1, STXBP5L, GDPD3, HBQ1, TOP3A, DDAH1, PPP1R13L, NEGR1, CPSF1, GIP, LINGO1, ATXN1L, CACNB1, MYO16, SELENOF, TMPRSS6, HBZ, AHRR, EPB41, HEG1, NHLH1, CNN1, VPS37C, RNF19B, YPEL3, OPA3, KCNQ2, KANSL1, GPR4, CELF3, HP1BP3, ENTREP2, INHBB, MROH1, SNF8, ELMO1, RASAL2, S100PBP, DENND2A, CHRNA4, SPOPL, SCN5A, EPS8, CAMTA1, TRPC4AP, XKR4, CACNA1C, GNS, FAHD1, TMEM200B, TRIM14, BOP1, DGAT1, C1QL1, ATR, HNRNPF, ERBIN, VANGL2, CMPK1, FBXO46, PLS1, DOK2, CCDC59, SKAP1, MYH7B, RHOU, SYT2, DNAJC1, NPTX1, ADAMTS2, LRRC14B, TGFB3, IRS2, CCDC125, NPPC, MEF2D, GIPR, TTC12, RHBDF1, AP1G1, WIF1, ZNF462, KLHL17, CCPG1, CTNNA3, SSBP4, TMED9, PPM1E, FLII, TLCD3B, ZNF292, TOP1MT, CNOT10, SNRPD2, FGF17, SREK1, CTNNA1, OAZ3, ASIC2, PTPN4, COQ9, POU2AF3, SMCR8, LUC7L, ARL5C, PPP1R16A, DMTN, NSG2, SHMT1, FAM234A, PRPSAP2, STX2, POLR2C, FLT1, SACK1G, ZNF653, EAF2, SLC7A1, MEIOB, SLX4, PNKD, ELAVL3, RERE, ADCY9, SRSF4, OPRL1, NOC2L, PRKCSH, PPP1R12B, ECSIT, WAC, ADCK5, BCL3, SSTR5, NOSTRIN, RIIAD1, SIRPD, HCRTR1, ACP5, OR5AS1, RARS2, FNDC5, NANOS1, POMP, SLC16A9, PTPRB, CHST9, DRC4, XPO7, RELN, IFT140, NCSTN, DEPDC1B, KHDRBS1, CATSPERQ, FMN1, UBIAD1, SNRNP25, LEMD3, MSI2, IL9R, CA6, LYSMD4, KLC3, TMEM44, RTN4RL1, CWC27, DNAAF4, CRAMP1, TMEM54, KANK1, GFAP, BAMBI, ARL15, SLC46A3, CACNA1H, WDR59, SLC12A8, TBX6, CREBBP, ZDHHC14, KIAA1217, PPP4C, DNM3, PTPRO, QPCTL, ALDOA, CCDC93, HGH1, STIL, EPB41L5, RIMBP2, TEX14, NUDT16L1, TMEM185B, METTL25, ELOF1, NSF, CCDC127, PDS5B, UAP1, MTOR, MOCS1, UFM1, DIS3L2, TGIF1, ACER3, OR5L2, RNF180, ZNF696, NPRL3, MAPK3, ZFTRAF1, SLC45A1, SNX27, BCAM, DOK3, KIFC2, PEF1, CIAPIN1, SREK1IP1, ARF4, SDHA, OR4A16, SLC39A4, GLI4, AGRN, SLC2A1, SHQ1, HAGH, TMEM132D, G6PC2, HES4, ARHGAP11A, SCN2A, RARB, FGFR2, HS2ST1, SHISAL2B, LRRIQ3, SLC5A10, CCR3, TONSL, PIGB, ERCC1, GJB7, KMT2E, IL2RB, FAM193B, TMBIM1, ENO1, ADAMTS6, SIRPB2, ANTXR2, SH2B3, HBM, PDCD1LG2, ATE1, PLXDC1, NPBWR2, CCN6, MSRB3, DDX41, ELL, SH2D5, COL16A1, CEACAM16, SCX, LRP3, NCAM2, XPNPEP1, KIF5C, ISYNA1, MRPL9, SAMD11, TRPS1, XPO6, GSE1, NLRC3, PCDH9, RAB27A, ENDOV, ADGRB2, UBE2Z, SLC52A2, APBA2, CD24, MPG, ERCC2, CCDC28A, OR6C1, EMSY, CCL22, RGS7BP, PLAAT1, FOXH1, MAF1, MEIOSIN, AGBL1, OLIG1, GREM1, FXYD4, TINAGL1, ADCYAP1R1, DRD2, EIF3A, SPAST, PEX14, IPO5, RAB11FIP3, MN1, GSTM2, CORO2A, MC3R, FRMPD1, PDCD6, UST, KIF17
Column: Table1.XLSX-Table_S6-Unnamed_4
Caption: Click here for additional data file

Genes (259): ADGRB2, SCHIP1, E2F3, RASL11B, ATP13A5, SPG7, MAIP1, ODAD3, ARMC2, WASHC3, GALNT13, CFAP221, TINAGL1, HDAC4, RTN1, RPTOR, DNAJC3, GALNT10, PTPN4, EIF4G3, METTL25, PLS1, APBA2, SGSM1, PSMA6, CWC27, ATP10D, SUCLG2, HAND1, CHURC1, RSL24D1, SULT1C4, TAF4B, CCDC159, ACACA, TIPRL, MSLN, RASSF6, BLTP3A, SLC25A21, ENAH, PI16, UPF2, FRMD4B, STIP1, PRKCH, NUDT22, ENDOV, THEM5, AIM2, TOX3, CD84, MPV17L, GNG13, NEK1, PLPPR2, FERMT3, FLT1, BUB1B, ELAVL3, SLC30A6, NLRP6, NDST1, DHTKD1, RSRC1, MKLN1, CNN1, KDM4B, LRFN2, TMX4, IFITM10, LNX1, ANKRD1, CEP290, RPUSD1, TAFA1, TYW5, FRYL, CPNE5, RALB, NTM, MEGF11, SREK1, SIRT3, SLCO6A1, RPS6KA4, MTCH1, ITSN1, ALK, C2CD4D, FSTL5, PSMD13, DYNC2H1, RPL13, CPNE4, ECSIT, DCUN1D1, CCDC28A, GLI3, ANKRD11, DNAJC6, SLAMF6, KHDRBS2, FAM174A, SLC22A23, TMEM266, ATP11B, ETFA, ATM, CORIN, ARHGAP11A, PSMA8, SMURF2, TMEM37, SPOCD1, LHFPL7, FMO4, OR51V1, LEKR1, SHISAL2B, HDAC9, ZDHHC14, SRSF6, OR5D14, SREK1IP1, GPX2, PRORP, TGS1, MB21D2, THEM4, TRPT1, CEP83, MRPL3, PAPSS2, RGL3, ZNF831, NHSL1, SAP30L, COLEC10, DYM, MTUS2, MEMO1, FGFR2, HPSE, PRKCSH, DIS3L2, PDZRN3, TMEM177, MAGI3, CTSD, HCRTR1, FIP1L1, NUDT5, FNTB, SCTR, SLC13A1, TMEM68, FTCDNL1, RAB40C, WFIKKN1, RBP7, RPS20, DCC, EPOR, CCDC59, SLC6A1, FARSB, TNFRSF9, XKR4, ACSL3, TMEM205, PPP1R14B, MACROD1, PLXNA4, THSD4, PTP4A2, SULT1C2, DDR2, OCIAD1, COL27A1, METTL26, LMNB1, ELOF1, RPP30, TMPRSS15, MCRIP2, PLCB1, PEF1, RAB3IP, FADD, PDGFRA, CTNNA3, KIT, FAM13A, SCFD2, USP31, SPAST, RANBP10, NECTIN3, MOS, PTEN, CHODL, ANO1, SCG5, PHLDB2, NRXN1, NEK11, MACC1, SEC61A2, NELL2, ENOX1, EPB41L5, SLC4A10, ARHGEF4, ENTREP2, RHOU, ASTN2, HTR7, TXK, TEC, RELN, GEN1, COL16A1, FGF14, HBB, ZNF653, NCAM2, NBAS, COQ2, UBE4B, ADAMTS6, VEGFB, NUDT16, CYYR1, SWSAP1, UTS2, FKBP2, RAB15, PIGQ, FOXP2, RGS7BP, DNAJC4, CHTF18, EDN3, GFOD2, UPP2, MACROD2, OR6C1, KCNN3, GNS, PLAAT1, DBI, SMC6, MOGAT1, CAMK1D, MITF, PER3, NPTX1, TBX19
Column: Table1.XLSX-Table_S7-Unnamed_4
Caption: Click here for additional data file

Genes (36): RALB, PEF1, ENDOV, NELL2, NPTX1, METTL25, ADAMTS6, RGS7BP, ECSIT, TYW5, THEM4, CNN1, FTCDNL1, ELOF1, ARHGAP11A, PTPN4, EPB41L5, SHISAL2B, SREK1IP1, RELN, RHOU, ELAVL3, HCRTR1, ENTREP2, CWC27, MAIP1, COL16A1, ADGRB2, TINAGL1, KIT, TIPRL, SCG5, DIS3L2, ZNF653, PRKCSH, FOXP2
Column: Table1.XLSX-Table_S8-Unnamed_6
Caption: Click here for additional data file

Paper: PMC10098193
